Gene lists read by software from the paper's tables and supplementary files (Rummagene). Names were converted to human gene symbols, whatever the organism studied; row order is not kept.

Genes (2392): DMD, OLFML2B, SPINT2, RFTN1, ACTG2, SLC19A2, MACC1, CDX2, PLAUR, KDM7A, PRR5L, SSPN, FAM53A, NKX3-1, SLC13A3, ZNF365, CAT, LMX1B, CGB2, CCL28, BIRC3, ALDH3A2, APOE, CSAG1, A4GALT, TMEM74B, PRG2, JAKMIP2, SLC28A3, NTNG2, ADAM21, SFRP1, SLC4A10, TMC8, CRACR2B, CCL3, GLIPR1, SNURF, RASAL2, HS6ST3, TPM2, PAPSS2, FRMPD4, HHLA2, UNC13B, FOSL2, LRP1B, KCNQ4, KAZALD1, RBMX, ABCG1, GBX2, NID2, POU2F2, IL24, ARNT2, ZNF569, HTR3C, RNF19B, PLPPR4, C11orf96, NAIP, VAMP5, EOMES, MYCT1, JAG2, CA3, LPAR5, RORB, MAP4K4, CNTNAP2, MFAP3L, PCED1B, TLCD3B, PC, TLX2, OAF, MPZL3, HNRNPH2, ZNF491, ZFTA, SOWAHA, SBNO2, CCN2, PDLIM1, CLDN11, RRAD, IGFBP4, RGS6, DAP, LCP1, CCDC141, HAP1, KLRG2, ASIC3, FLT4, GLI3, NEURL1B, DYRK3, FGD6, FADS2, LRRN3, DNAJC12, NYNRIN, SRMS, PACSIN1, RUNX1T1, JAKMIP3, SLC4A7, CILK1, FOXD3, RTN4RL1, KAT2A, GCNT1, GRB10, HMGB3, PDGFA, RAB11FIP4, DACH1, SRPX, COL8A1, FUCA1, ZBTB37, WWTR1, SLC2A4, MTARC1, CLDN14, CC2D1B, KIAA0040, SNRPD3, TNXB, ZNF682, CD207, DES, CA2, SYTL2, PRSS35, ZNF85, CIMAP1B, KIF9, THBS1, PTPRF, SNCA, SAT1, ADGRB1, CMYA5, PGCKA1, DPP4, FAM131B, HS3ST5, GPR37L1, MBL2, OTUB2, FAAH2, NEK7, GABRQ, ATP6V0D2, MYO7B, CIART, GLRB, GCAT, IGSF8, H2BC4, CGB7, PLPP3, IER3, EPHA1, FEZ2, CNTN5, ADGRB3, TM2D3, ALDH1A2, CLEC4F, SGCZ, SPNS3, RGS20, FER, KLF7, PPFIA4, PANX2, GPRIN3, ST14, SLC5A3, ARL14, MBOAT1, TMEM51, RENBP, RPS4Y1, TRABD2A, RAB25, CFAP44, PTPRN2, KIF26A, FASTKD5, EDN1, TPD52L1, MRTFA, CMTM7, RIBC2, MORC4, LRRTM3, SYNGR4, TMEM265, DZIP1, SEMA6A, TP53TG5, CRB3, CALHM5, C1QTNF12, ALOXE3, ZBTB18, DAPK2, SHISA3, USP18, ALOX5AP, BIVM, PARD6B, SEMA3F, GPR68, MKX, SOX9, NTN4, DCAF16, NMNAT2, IFI16, GJD4, CXCL2, NRP2, SWT1, AKR1B1, TGFB2, PLEKHH2, SLC37A2, NOD2, TRAF1, EEPD1, FGF1, PDZD8, RBM14, CAMSAP3, ILDR1, TNFSF15, DSG3, SLC25A16, QSOX1, ENTPD2, SULF1, TPBG, FAM169A, METRNL, MMP10, TMEM200A, SYT17, RNF180, PHLDB2, MYOC, TAGLN3, RAET1E, FLNA, TMEM62, AMOTL2, POLR1G, C1QL3, SEMA3A, GFI1, DUOX2, TMEM40, ENTREP1, ISLR2, FGF12, SSC4D, BATF2, S100A10, JAK2, LPAR2, SIGIRR, ERO1B, PCDHA3, PI3, HLF, DMBT1, PPP1R14C, CDH7, CERT1, SP6, SNCB, GAL3ST3, PPP1R1C, MB21D2, ARAP2, SH2D2A, GRIP2, TMEM59, PCDHB3, CIMAP3, SYT11, RGS11, SMG7, MEF2D, DNAAF11, CASKIN1, NT5E, MR1, GPR75, ZNF649, DGKG, ARID3B, RNF223, CCL20, KIAA1210, CHST2, IQSEC1, ECE1, PTPRN, ITGB2, B4GALNT4, DYSF, KCNN3, HSPB8, DLC1, BKGD, ZEB2, PCDH17, ANO3, DAW1, DGLUCY, BST2, SERPING1, CCL26, ZNF664, LNX1, DSP, ZC3H12A, CLDN4, MAP6, PER1, MPZL2, KDR, IGF2, PDZRN3, RELB, LCN2, PLOD2, CCNA1, RARB, HOXB4, ALS2CL, HHAT, HOXC8, CDK14, PCDHGA5, ICAM5, CRYBA2, BMAL2, FOXL1, HSPG2, PDZD4, IL7R, TP53I11, HOXC5, PLAC9, ADAP2, OXCT1, ADPRM, AZGP1, ZNF347, KRT7, P4HB, GOLGA8A, C4orf33, POU5F1B, HBEGF, SIRPD, ZNF816-ZNF321P, B4GALT6, SCARA3, DNAJB9, SYNJ2BP-COX16, TGFBI, TINAGL1, ZNF132, DBP, RAI2, NOS1, CFHR1, SRRM3, EPHA3, CHRDL1, HOXA7, NMU, SLITRK2, ELFN1, TM4SF19, FGFBP1, NFASC, EDARADD, CSMD3, APOL3, IRF6, SLC7A7, HOXB9, TMEM35B, TNFAIP2, P3H1, PRPF19, CSTF3, PTGER2, HLX, KLHDC7B, PAQR6, SIRPA, SQLE, GBA2, GPR4, HRK, FADS1, ADGRF1, CGN, CD38, MCOLN3, KRT17, FGD4, SYNGAP1, SCNN1D, SDK1, ZNF880, EPHA4, ARHGAP22, TPH1, CD59, SLCO5A1, ATP1A3, ACP6, GALNT9, IFI27L1, DLL1, EML6, ACOT4, ZYX, ABCB11, IL13RA2, B3GALT4, PREX2, GUCY1A1, PHACTR2, GALT, MARVELD3, PKIA, SLC16A6, CSAG2, DPYSL3, EPGN, PAPLN, IL2RG, SLC31A2, TRIM63, TNFAIP3, CDK5R2, SH2D3A, ARHGAP4, EPHA6, IFI6, MYH15, ACOXL, IFNL2, DPYD, ADAM11, NPR1, LONRF3, HOOK1, SPX, LRATD1, ACTN2, TGFA, WDR72, CCAR1, ZNF135, FBXL2, MSRB2, COL3A1, VAX2, EXOG, FN1, SAMSN1, HAUS7, CD300C, PATJ, TCN1, RRAGD, SPEF1, BCL3, ANXA3, SCD, EVI2B, GDF11, MYH14, H1-2, ARG2, APOL6, INSIG1, C1orf21, TUBB2B, GALNT14, TOP1, CH25H, RNASE1, TSBP1, HLA-DOB, SLC16A9, RPP14, FRMD6, PLEKHF1, RABGAP1L, SLC12A2, HOXB2, DHRS9, TNFRSF19, KCNQ5, ZMAT3, EBI3, PAPPA, HAS3, CLTRN, MOXD1, FAM171B, MYOD1, CARD14, IGFBP5, SPMIP1, SACK1A, S100A14, PPP1R15A, TNIP3, TESK2, EPCAM, ZHX1-C8orf76, RRAS2, LAMC1, VEPH1, AADAC, LPXN, HLA-DPA1, SYT15B, FURIN, SLC66A1, DNAJC15, ZSCAN31, TSPAN11, IFIT2, SYNPO2L, FCER1G, CDK19, UGCG, PDE10A, RBMS3, CHADL, JPH2, AP1S2, PCDHA13, H2AX, CDK15, GPC6, H3-7, ADRA1B, INHBE, CXCR4, ZNF516, SHBG, CRISP3, ZNF585B, IRS1, SIX3, SEMA3D, BHLHE41, ALPG, PCDHAC1, PLEKHM2, VCAM1, ADAM8, LRRCC1, HSD17B6, EXOC6, SNX10, ADGRG6, SHC4, C19orf81, BEST3, TGIF1, PRRG4, SAMD9, MPV17L, LURAP1, MOAP1, PLD1, FRK, KATNAL2, FRY, MUC22, CA5B, C1QTNF3, ACE2, F11R, RASGEF1B, SMIM24, CEACAM6, MMP14, LYSET, STAMBPL1, FAM184A, ADAMTS1, LACC1, AOC2, IL15, SIPA1L2, NPW, VSIR, KCNK6, CNNM1, CIDEB, SCUBE3, C2CD2, ANKRD30A, PHF21B, GJA5, MTMR1, CXCL3, LUM, XIRP2, PCDH10, NIBAN1, TIMM8A, POTEB3, MXD1, DZIP1L, ATP9A, HEG1, SOAT1, CCDC28A, SH3RF1, ENPP4, PRSS8, NDFIP1, GSTM4, SLC27A6, TNNC1, CCBE1, MSI2, SEPTIN3, DOCK8, AGRN, PAQR4, RASAL1, DIRAS1, RBP4, PDLIM4, TRIB1, CXCL16, NKX2-8, TRIM49, GPSM3, NFKBIZ, SAMD5, IL6, SOCS2, SLC44A4, DOCK11, TSPEAR, GPRIN2, TBXAS1, TM4SF1, FLRT1, SAMD9L, JAM2, ECM1, TRPA1, CSF3, RDH10, CA13, GDA, PLAGL1, TTC32, HIVEP1, ELAPOR1, IFIT1, LDLR, CCNQ, ZNF677, PLAAT4, TIGAR, RASGRP3, SMIM44, E2F8, CNTN6, PSD, CSGALNACT1, UNC13A, EXPH5, GPR137B, FNDC3B, CPT1A, SEMA4A, TBC1D30, CHRNA1, GLMP, AKR1C3, PTPRR, TSPAN1, MAMLD1, ATP6V1B1, ADCK5, ACVR2B, CYLD, LAMB3, RAB3GAP2, SHANK2, TFPI2, SNX16, FZD7, NGF, NEURL3, PLCB4, FNDC4, KRT37, CTNNA2, COL16A1, CCL22, SERP2, YPEL4, COXFA4L3, DNAH11, JARID2, ZNF605, LOC102724428, S1PR3, IGF2BP1, CXADR, NOG, PLA2G4F, OGA, ROM1, LBHD1, GNS, CDH1, CDS1, PCDHA10, BTN3A2, CARMIL2, AJUBA, IL23A, ANKRD22, TUT7, TNFRSF8, SOX18, ENPP1, PLEKHM1, CD274, NELL2, PAWR, CAMK2D, MB, RHOU, PIGW, FLT1, KCNK1, INHBB, AK5, LAMA1, CADM2, AZIN2, ITGB8, DENND2D, CXCL8, ADAMTS5, MAGEA12, OTUD1, MATN2, ADAMTS9, BCL11B, PRAG1, ZNF521, MST1, UTS2, GBP1, BTN3A1, MAEA, AKNA, ECM2, STYK1, GATA2, RAET1L, GIMAP2, RTP4, LYPD3, NR2F2, SH2D3C, BEGAIN, LRIG3, TTC21A, RNASEL, ACTR3B, NPIPA2, ANGPTL2, ARC, AXL, AKR1E2, SAA1, BRSK2, RGPD6, PSTPIP2, ADRA1D, RPS10-NUDT3, C2orf72, IL6ST, SLFN13, NOTUM, ABI3, SYNE1, MSRA, MCTS2, NTRK2, MSMO1, ERN1, ENTPD3, NR3C1, EPPK1, RND2, NFATC4, EFHC2, SPOCD1, AGTR1, CGNL1, TMOD2, ZFP36, GAB2, GCOM1, FAM124A, TNFRSF18, SLPI, PLD4, TTL, BSPRY, CD55, WNT11, LGALS3BP, P2RY11, ADORA2A, NRG2, ADGRG2, NKD2, TCP11L2, CNTNAP3, TP63, SPINT1, KBTBD11, RBM12, CXXC4, LTBP3, MSLN, GIPC3, CSN1S1, CHMP4C, ASF1B, ARHGAP23, ARL4D, ACCS, IQCJ, ODC1, RGS12, SLC44A3, ITGA5, TNFSF10, MC5R, PPP1R1B, AVPI1, NWD2, BCAP31, CORO2B, PDGFC, TMEM270, HLA-F, SMIM31, SAMD11, IFNL3, HOXB13, PTPRB, MN1, BTG2, SYT16, DCLK2, CHST13, CPEB2, DSC3, VTCN1, MGAT4A, EPHA7, ZNF185, RASL10B, ERAP2, SEL1L3, CST1, RNF152, ALDH2, FKBP11, TLR2, SSTR5, MAGI3, AMD1, PLAAT1, ANKH, FAM168B, RGMB, LCK, IDH3G, VMA21, NEK8, HSD17B2, GPR17, FAM111B, TUBB3, LOX, FRMD8, SOX4, CFAP45, CCND3, HPCAL4, TMEM229B, ITGB7, ACAT2, SLC38A11, MRNIP, IL7, MTR, ZNF114, RCSD1, MCTP1, NDP, NHSL2, TNIK, PLCG2, NKD1, NABP1, C5, DHX15, TMEM200C, ACSM3, C6orf58, ZNF283, CLDN3, CCNO, MTSS1, TAGLN2, SACK1F, PCGF5, GLP2R, POU2F3, LGR6, LRIG1, TRIB2, BAG3, ST6GAL1, SERINC2, POLA1, HOXA4, MUC3A, CASP1, RAB17, IFFO1, TUFT1, BLACAT1, KLF9, SYNPO, EYA2, NFATC1, FOXQ1, ODAPH, DHRS3, ADAMTSL4, LOXL4, SREBF1, PCDHGA1, DUSP1, RAB3B, PDCD1LG2, ALPP, HOXB7, RUSC2, CLCN1, RGS7BP, ATOH7, NFIX, SIDT1, DUOXA1, CNKSR3, PLA2G7, ABCD1, TNFAIP6, EHF, ZNF697, DUSP9, ZFYVE1, UNC119B, MYO5B, CDC42EP3, FAS, TOX2, UNG, CCDC169, RAD21L1, KCNE2, ZC3HAV1, CST4, MAP7D3, MOBP, CCN1, SNAI2, ARHGDIB, WIPF1, DBNDD1, PDE3B, IFNLR1, GPR160, SESN3, ARHGEF35, CERK, CTNNA1, FNDC5, CAVIN1, STARD8, ITGA1, SAA2, PKD1L2, ZNF92, HTRA3, MCM4, SERPINB2, TRMT1L, F2RL1, PCDHGB2, GPR174, DEPTOR, RAB24, ZNF551, DNAJC6, SMPD3, COL7A1, PTGR2, LARGE2, PARVG, TNIP1, SLC14A1, PRKG1, GET1, CHKA, ITGAV, ARB2A, PTPN5, IL17RC, PDE4D, PDK4, C12orf56, VXN, ANOS1, ZNF737, CCNE2, CDH6, PRR5, KIF21B, SECTM1, GRPR, SLC3A1, OSTN, PRXL2B, LAMA3, CASP4, GPX3, ARHGAP32, IL17RE, PRKAR2B, NCOA5, CASP2, ZNF253, KCNJ8, AURKC, DNAJB4, C14orf39, RAB36, EFCAB7, NWD1, GASK1B, NECTIN1, STMN3, PLD5, MOGAT2, TMEM47, MYL2, LYPD1, MAT2A, PDE4B, ITGA10, HPGD, PPIC, TSC1, ATP10D, KCNJ12, SNAPC1, PYGB, NCCRP1, MAP2, AR, CYP1B1, TFCP2L1, FAM217B, CD5, TRIM15, STOX1, OSBP2, GBP6, SLC35F2, RAP1GAP, HMGCLL1, FUT3, MROH2A, CDK18, JDP2, IFITM1, WWC1, LRP4, AMTN, IFIH1, ZNF594, ZNF484, FFAR4, DDR2, PITPNM3, SPRY4, TMEM240, VEGFC, PLEKHH1, CNTN1, TTLL11, CNKSR1, LPAR3, BRINP2, IFI27, PELI1, MT2A, SLC6A11, ATP6V0A4, KRT16, PTPRE, MAP7, MSS51, VN1R1, GOLGA7B, ERAP1, SNX19, POP1, TMSB15B, SCN5A, GLG1, TPM1, EPHB3, TRIM29, VWF, RAB5C, CREB3L3, YPEL2, PTAFR, RTL9, MTUS1, FBXW11, PTK2B, ARL4A, POU6F1, MLLT3, MYZAP, LRRC56, PLAC8, MOSMO, ANKS1B, CCDC148, XKR6, EGLN3, TMEM170B, OVOL2, THSD7B, NTSR1, L1CAM, SPRY1, PTGFRN, UBE2L6, RAP2A, MGAT4C, NT5DC4, KCNC4, MSANTD2, ZNF844, RAB3D, FAM13B, C1orf116, ABCC9, COL9A2, FGF2, SVEP1, H2BC9, TAC3, DDX60, P4HA2, GBP5, ARHGEF10L, SPATA33, SLC2A3, KCNN4, FBXL16, SDCBP2, DCN, ATP1B1, PRLR, TSTD1, TRIM34, DOCK10, DUSP10, B3GALT1, NAV3, ADAM23, OR2M4, CXCL9, SLC40A1, SLC38A5, TLE4, PLXNA1, FOLR1, TMEM144, TRIML2, BICDL1, BCL2L1, FER1L6, OTULINL, MMP9, HIP1R, DHH, PACRG, ANXA5, BAMBI, XK, TLR1, CHI3L2, ADAMTS4, EMC1, IDO1, RASD1, SP5, HNRNPM, PCDHA11, CEBPB, C6orf132, LKAAEAR1, ZNF385D, RBM20, CXCL5, NEBL, RUNX3, IL1R1, TNS4, BEX2, TIMP3, MEX3A, PCDH15, ZNF469, PTER, MMP1, TRIM71, ACOX2, IDI1, SPOCK2, SPI1, SLC41A2, TMEM138, ACTA2, LOC102724200, MMP25, PHLDA3, NFKBIA, CMKLR2, CD164, SLC6A20, C3, BEND5, TMEM168, HEXA, MEIS3, TMEM97, BMP1, DAPP1, ADGRA3, NOTCH2NLB, ARMCX2, LMO7, GABRA6, SMPDL3B, ANKLE1, PAQR9, MYO15B, ZNF738, SNX22, KCNK12, BASP1, BBC3, KCNU1, KCNF1, ARHGEF40, FBLN2, COP1, ATL1, RUBCNL, AGPAT5, NOD1, CD74, ITGAX, LIPH, BTBD8, CES3, ACER3, MMP23B, LRATD2, MAMDC4, VGLL3, CSF1, ZDHHC14, ABCC2, ZNF275, FEN1, GATA6, MLLT11, PTPN22, VWA5A, PNMA1, POLR2J2, MEI1, RND1, TLR6, STARD4, RPL22L1, B4GALT5, SH3GLB1, SSTR1, SESN2, PLOD1, GALNT3, IRF1, CYBA, PMAIP1, ZNF878, ZNF827, SLC47A1, SSR4, COCH, RHCE, TLCD1, TENM2, PTPN6, SLC2A1, KREMEN1, TAS1R3, CACNA2D2, ONECUT3, PCDHA8, POP5, EPAS1, BTG1, PIM1, ETS2, MGAM, ADORA2B, CHRNA5, GKN2, CPEB3, BAIAP2, DLX2, ADGRL2, P2RY1, HERC6, NR1D1, MINDY3, FAM110C, MSI1, KCTD14, OSR1, CREBRF, RPS6KC1, RTL8B, CRIP2, TIGD3, SLC9A1, SPOCK3, C1QTNF5, GPRASP3, GJB5, MLXIPL, CEMIP2, GPA33, ZIC2, VMO1, TLR3, BNC1, CYGB, CYP51A1, RNF43, CDA, DMRTA1, BCO1, NAA10, TNFSF14, MAP7D2, SLAMF7, C2CD4C, PLA2G4A, C6orf141, PDZD2, PRDM1, GBP2, INHBA, DKKL1, LIN7A, LRRC73, NT5DC2, TRIM2, SLC26A5, CRISPLD2, TMEM252, ADAMTS14, SNRK, TM7SF2, TTC6, CDH8, CCDC73, ARHGAP10, TBC1D14, TMPRSS3, CD70, KCNK15, RUMY3, UBTD1, NACAD, PCDH9, DDIT3, FAT4, LRMDA, FAM171A1, DSC1, HOXA13, KIAA0319, SSTR2, NFIL3, SUSD4, GNAI1, SLC44A5, FZD1, MLC1, UBE2QL1, ESR2, HMCN1, TENM4, TENT5D, IL1A, RGS9, SP140, HOXB3, PRRT3, SIK1, DBNDD2, DYNC1I1, IL20RA, UPF3B, SYNPO2, AASS, FBLN7, CABLES1, UNC13D, FDCSP, ZBTB20, IGSF3, KRT14, MUC1, CCN4, CBX2, ACOX3, AHSG, CRACD, HNF4A, F2R, CSPG5, SLC38A1, WNT5B, LHX2, CDK17, LTB, VANGL2, NLRP10, KLHL4, TBX19, UNC5C, GBP7, RIPK4, HSPA14, GPR87, ITM2A, BAALC, CEND1, SPATA17, DOK1, BMPER, KLF2, PTX3, SLC15A1, SRGN, PLEKHD1, ASPNAT, ANGPT4, BMP3, KCNK4, APOBEC3G, PKHD1L1, GNA14, PTPRD, CYBB, PRSS3, FAM107A, BEAN1, MAP3K5, NOTCH2NLR, TIMP1, XRCC2, CDH12, DORIP1, CAMK2B, GATA3, ACHE, RAET1G, STRA6, TREX2, RBPMS, HLA-B, SLC16A2, CHD7, PLAC1, LGR5, TBX22, TSEN2, HTRA1, RSAD2, NANOS1, TIAM2, CDC14A, CPQ, CGB5, LILRB3, HOXC6, IFNL1, MELTF, CCDC80, CA9, MAGEA2, SULF2, ANGPT1, PPP1R3B, ZNF334, PPM1K, FAM221A, HOXA1, NPR2, SLC8A1, IL11, TDRD9, C1orf115, ARMCX6, NUAK2, GPR37, CEMIP, CLDN7, NPHS1, CLDN12, CD37, MMAA, TAFA2, TP53INP2, STIM2, COL8A2, SEMA3C, C1QTNF6, ELF1, ZNF367, SLC16A7, MSMP, EYA1, HSH2D, HES4, NPY1R, GRIN2D, PTGS2, NYAP1, CPEB1, NEO1, PWWP3B, GADD45A, AOC1, HTR1D, NOS2, MXD4, RPS6KA5, ID2, IGFBP2, OSTF1, MKKS, SBSN, IRAK1, LYL1, RNF157, TRPV3, RTN4RL2, CREG1, PCF11, LINGO1, TAF4B, JPH1, APOC1, CCDC92, KRT19, SYN3, HR, IL32, PARP12, FRMD3, RNF128, S100A2, TRIM45, REEP3, ZNF165, AQP3, ANO9, IL20RB, CNIH2, MDFI, GCNT3, IRF5, PODNL1, KRT86, DHRS2, KMO, SFXN2, DDIT4, DUOX1, BZW1, VCAN, INPP4B, KLHL1, PDGFRA, CSF2, S1PR1, FMNL1, COBL, SH3PXD2A, SLFN11, PAQR5, SOX21, TNC, HAS2, TIAM1, PADI1, SDC2, CD33, LRRN2, RAD51B, GRIA4, GRIP1, GABRA3, ITIH4, MAP6D1, WNK2, CNBD2, RSPO3, SIGLEC15, PATL2, PPP2R2C, KCNN1, ARSL, MIPOL1, PYCR3, NRG1, ALK, C3AR1, PLP1, PROSER2, ELL2, KRT75, PRSS23, TYMP, RIMS4, LYSMD1, CYTH4, SYCP2, MT1X, LYPD5, HIRA, B3GALNT1, IGSF22, GALNT16, MMP28, SH3TC2, PROC, GYPC, FBXO2, SOD3, RIMS2, SMYD2, CPLANE2, HOXC10, ZBED2, DSE, N4BP2L1, NXPH4, CEACAM5, NT5C2, PDE3A, TNNI1, ICAM1, WNK4, IL18RAP, NIPAL4, FA2H, MAGEB17, TMEM221, TTC39A, LXN, SMARCA1, THSD1, ARL4C, PNPT1, GPR132, CSRP2, PTN, KNDC1, KIF5C, TMTC1, KLF3, PIK3C2G, FBXO9, KCNV1, DHDH, DUSP6, CCNB3, TNFSF9, PIK3IP1, ATF3, RETREG1, RAC2, PROKR1, TRIP6, FABP4, CD7, OGFRL1, TSPAN2, IGDCC4, ECI2, ANK1, GDPD5, LAMC2, CXCL11, RGS17, LIAT1, HECW1, F2RL2, IL17D, XKR8, STON2, ETNK1, IL15RA, ADAMTS12, S100A3, UCN2, MAN2B2, C2orf15, SLC22A15, HHIPL2, CYSLTR1, PLIN4, LAMP3, MEIOC, TMEM130, IFIT3, TMEM200B, NOCT, HECA, B4GALT1, TFF3, HS6ST2, ULBP2, FOXA1, FCGR2A, SLC17A7, PTGER1, ERRFI1, C4BPB, LNP1, PREPL, KCP, OPTN, NME5, SNPH, STC1, RELL1, PCLO, NIPA1, SLC2A13, PTPRZ1, GLUD2, NUDT8, TFEC, TCF7L2, OLR1, CACNA1H, HS3ST3A1, SLC4A5, PRTG, PIK3AP1, UNC80, GIMAP6, NR1D2, LIPG, CRLF2, C1S, KLHL13, NECAB1, ITGAM, EGR2, SEMA7A, EGFR, ARHGEF5, NCF2, MPP4, CITED2, MTMR11, HLA-C, PTPRQ, SDR42E1, PRKD1, DENND1C, LRRC38, ANKRD30B, TMC5, AKR1C2, ZNF610, TCTA, HKDC1, ACE, ACVR1C, SCG5, LITAF, BMP7, PRPH, TTC3, NLRP3, SDHA, DGCR8, NLRC5, PHACTR3, VSTM5, CTSW, EMP1, PHLDA2, ADAMTS6, PDC, RND3, CSGALNACT2, MAGEA6, ARMCX5-GPRASP2, RBMS2, HMGA1, CCNJL, H2BC17, TNFAIP8, IGFBP3, G0S2, TENT5A, RASSF9, USP43, INSIG2, INPP5D, FAM76A, ST8SIA4, IFNB1, HSPA12A, SDC1, COL5A1, CAPN6, INAFM2, HLA-DQB1, AP1G2, LOC128092252, NIPAL3, CSAG3, ELOVL7, ACKR3, TMT1A, RIGI, GBP4, ZNF853, SLC9A2, POF1B, MRFAP1L2, ZC2HC1C, CALB1, CHRNA7, OASL, CPA6, HLA-A, ISL1, NGFR, ICOSLG, SLC37A1, TMSB15A, PSAPL1, PLAU, IL40, LDB3, RAB19, ENC1, SOBP, RFX1, ZFP3, LAT2, TNFRSF21, CD24, GAS6, MUC13, SELENOP, SOCS3, PALLD, MFNG, ARTN, LHFPL1, XKR9, SYT9, DKK3, TSPYL5, TBC1D2, CAPN3, PCDHGC5, HNRNPUL2, KAZN, CDHR3, ADD2, CXorf49B, CXCL10, MFSD6, MUC5AC, NES, STC2, BTBD7, SPMAP2, NPY2R, DDOST, SLAMF9, GINM1, LURAP1L, CACNA1S, NRARP, KITLG, ERMP1, MICAL2, CNN1, CHD5, DMBX1, ERO1A, C11orf52, PDLIM7, MYO6, MKRN2OS, CTSS, SHLD1, FRMD4A, IFI44, ABL2, TRPC4, CRISPLD1, ACVRL1, P4HA3, PCDHGA6, PRSS16, HPSE, EXT1, NHSL3, IL1R2, PTPRG, AP3M1, PRKDC, NLRP1, CTH, TSGA10IP, SMIM10L2A, KRTAP3-1, ZNF503, FUT1, TCF15, P3H2, TTC9, SPSB1, NNMT, NUDT18, ADAMTS20, MATK, MUC12, FBP1, LAPTM5, CYP26B1, ZFP92, TENT5B, GALNT12, FMN1, CD163L1, H2BC7, RNF4, SRSF4, SASH1, RPP25, NAV1, STAC, FOXF1, ISG20, PRR16, TUBA8, PLEK2, B2M, ZNF726, CPLX1, MIIP, SCN3A, IGFBPL1, ASS1, RGS2, SPARC, ATP8A1, FAT1, H2BC18, ARHGAP24, FEZF1, CHRM3, TRANK1, CHTF8, P2RY2, PLEKHA6, AKR1C1, CRABP1, SPINK13, REG4, S100A11, EBF4, TAGLN, FAM3D, PLEKHN1, DLG1, PLXDC2, FBLN5, MYO1D, KRTAP1-5, GRB7, MECP2, NPTX1, SLC16A3, TDRD6, CYP27A1, RINL, CALHM3, ARHGEF16, DDI2, ZBTB32, RUNX2, MANSC1, BIK, HERC3, THEM6, NLGN4X, ARSI, CBR1, BCL7A, CASZ1, HAND1, NDRG2, CLEC11A, DSG2, CEACAM1, PIK3R3, NOVA2, TIE1, SH3RF2, ZNF462, KRT15, ANKAR, MAGEA3, HIC1, TCN2, MDH1B, IL4I1, FAM133A, ABCB4, SOX2, TMC6, SMOC1, ZFP36L1, CLMN, G3BP2, PLAT, RASL11A, MARCHF4, MEIOB, TC2N, MALL, OCLN, MARVELD2, GLB1L3, MDK, ACSL5, HOXC4, SNRNP35, PARM1, CD82, CYP7B1, ZDHHC23, ISG15, HELB, TSPOAP1, EFNB2, LAD1, STAT3, B3GNT9, FRS3, HOXB8, TMEM45A, GPR143, CCL5, SKA3, PARP6, TMPRSS2, GJB3, B4GALT3, MCMDC2, FOXP2, CAMK2N2, ARHGEF2, CCDC7, PGM1, S1PR5, WNT10A, EPB41L4A, OSCAR, LRRC2, PLA2G4D, IGSF9, CNTNAP3B, ACACA, SNX24, HERC5, ZBTB7B, TAB2, EFEMP1, TUBG2, ANK2, FZD4, PABPC4L, PCDHGB3, PGF, KLC3, MME, CNTN3, KIF1A, DUSP8, CD36, ANPEP, LOC728392, TMSB15C, PORCN, CYP27C1, PRKAB2, SLC52A3, FAM25A, C20orf204, FOLH1, ADM, EVI2A, IGFN1, MMRN2, ABCA8, LSR, HHEX, SORCS2, WNT4, COL17A1, PCDH7, IL10RB, KIF17, PDE4DIP, USP12, WFDC3, VEGFA, RNF169, CPA4, FCMR, FHIP1A, NELFCD, KDF1, ESM1, BNIP3, RGL1, SRD5A1, SUSD6, ICA1, GNG7, ZNF713, FREM2, CSRNP3, ZNF195, IGSF10, MGAT5, ANKRD1, KCNJ6, NMT2, FHDC1, FRMD4B, BEND6, POU1F1, CRLF3, FSIP1, ELOVL2, ERP29, CFB, MFSD2A, CPNE8, IRAK2, B3GNT5, KYNU, CADM1, ZNF727, ZNF804B, INSL4, CADPS2, AMIGO2, MATN3, ATG4B, CFH, CCR1, TRIM54, RADX, ST3GAL1, RDH16, NUCB2, FAM20A, PIWIL2, CDH3, FLI1, MMP17, KLHL3, FAM184B, HECTD2, EHBP1L1, TMEM187, CXCL1, PLPPR5, CHST11, PCDHA1, MNX1, ARID3A, ITGA2, SYT13, CTXN1, NPNT, HGF, PLCXD3, MUC7, MRFAP1L1, NFKBIE, ATP2C2, PDE2A, CTTNBP2, SPRED2, TRAF3IP2, ABCC3, GDNF, ADAMTS17, ZNF385C, ADGRF4, TACC1, PLCL1, CCL3L3, NPAS2, IGFBP6, SDC4, PLXNC1, CAPSL, IL12A, PDCD6, DSCC1, CDKN1A, NFE2L3, SCAPER, THEMIS2, TSHZ3, SLC30A3, LONRF2, RIPOR2, DYNLT3, MYB, FAM89B, IL20, PDE1C, FGF5, NACC2, SCARA5, IL1RAPL1, BDNF, SPTBN2, CEBPD, DSC2, FGF7, SLC22A23, CYP27B1, PLXNB3, ABCC6, TACSTD2, ADAP1, CMPK2, SLC43A3, SP8, EPB41L5, KCNB1, MISP, NR5A2, RASSF6, CD96, GABARAPL1, RPL10L, NCKAP5, TENM3, RALA, EPB41L3, PIM3, GAP43, ZBTB46, HMGCS1, SCN11A, ST6GALNAC2, ANXA8, NEURL2, DGAT2, AP4S1, SPOCK1, TRIM36, TMEM156, SELL, SPINK6, BAK1, UFSP1, FAM167A, AIM2, NFATC2, ST3GAL5, ZFP28, TRIB3, SMAD6, SPINK1, PPP2R5A, LGALS8, C20orf141, ZP4, HOXB6, APOL1, SMIM3, CBLC, SIRPB1, KRT20, ROCK2, B4GALNT1, ESRP1, FRZB, CDKL2, LPIN1, ASCL5, FXYD5, ZNF385B, SHROOM2, STARD5, GRAMD1C, MYPN
Column: ijbsv18p6145s2.xlsx-RNAseq-id
Caption: Supplementary table 4  Click here for additional data file

Paper: PMC9682537 (part 1 of 2)
